Paper: PMC7691676
Source: Rummagene, which extracts columns of genes from supplementary tables. Genes are given as human symbols even where the study used another organism, and not in the table's order.

Column: main.nxml--Homo_sapiens; mmc3.xlsx-H_sapiens-SUMO_ligase
Caption: catalytic domain residues are available in Supplementary file 3. The results are summarized in **Table 3A**  Comparison of the percentage similarity of the full-length protein and the catalytic domains of the SIZ1, ULP1 and ULP2 orthologs of C. glabrata and H. sapiensPIAS1PIAS2PIAS3PIAS4ZMIZ1ZMIZ2SENP1SENP2SENP3SENP5SENP6SENP7
Genes (12): SENP3, ZMIZ1, PIAS1, SENP5, PIAS4, SENP1, SENP6, PIAS2, PIAS3, SENP7, ZMIZ2, SENP2
